Source: Rummagene, which extracts columns of genes from supplementary tables. Genes are given as human symbols even where the study used another organism, and not in the table's order.

Genes (1741): ARRB2, DCUN1D4, PDZD7, RASA1, VPS36, ZNF394, TSN, PAM16, KIF18A, CERS1, SENP1, CD247, SRMS, OSR2, FECH, TMEM267, TSPYL2, RPP25, ZSWIM7, PREB, HADH, PAFAH1B2, DDX46, CD300E, DOCK9, PSTPIP1, IL7, S100A13, SMYD4, VIM, SIGLEC10, GPR174, GCGR, MRM1, GDPD5, PAX5, MZB1, GFOD2, PAF1, LGR4, CASP8AP2, ARG2, PIK3R6, SWT1, HABP4, PLAGL1, DLG1, TLE5, WRN, IPO7, FOXP4, HRH2, CORO6, ANKRD9, TTC32, RADX, PRMT2, RHBDD3, ZMYND11, CCDC167, TCERG1, SAP30, ICAM2, SPTBN1, NQO2, PELI3, IQGAP1, MLLT10, CD3D, EPB41L2, IFITM10, FFAR1, CHI3L2, CFD, TBXAS1, PTBP2, SFN, PBK, HMGN1, ZNF850, EXOC3L4, CD8A, ANKRD34A, VAV2, MYO1E, ZDHHC20, ARMC2, DEK, LAT, PFAS, TSGA10, SCARF2, TAF1, BLOC1S1, NOXA1, SPTSSA, SGPL1, THOC2, KIF2A, ADAM32, MGARP, CBX6, HSD17B4, MTDH, CYFIP2, CCT6A, URI1, RAB32, KDM5B, SLC16A1, VPS26A, EXTL1, ARRDC2, PCSK6, GTF2F1, TOM1, IGDCC3, RDH10, BEST1, UBE2S, AGL, CYB5R4, BCAS2, BRINP1, EFR3A, POLE, CHCHD7, PCSK1N, SPEG, PDCD1, PLA2G6, ARL2, GABARAPL1, CXXC5, TRIB3, TIMP2, ADAMTS10, PGLYRP1, MS4A3, GALNT14, ALDH6A1, ACSF2, CHST10, PAXX, CECR2, ARID3A, GFRA4, PLEKHO2, WDR89, FCGR2B, CDK6, ADORA2A, KDM3B, POU2AF1, UBXN1, IRF2BPL, ARHGAP24, RAB3IP, ZNF467, CDIPT, COMMD8, PLEKHF1, GLIPR2, FTL, ZNF574, NAA15, MSH3, CAMK2N1, ZMYM5, NEB, HIPK2, TRPV2, PUSL1, ARRDC3, SMARCC1, GEM, LRFN3, MRO, VKORC1L1, MAP4K3, PODNL1, PLAAT3, DPYSL3, RASAL3, AP5S1, SMAD5, LGR6, DAPP1, ATG9A, RMI1, POU2F2, ASB13, AK7, GPBAR1, FYN, SNX21, GIMAP4, TFAP4, MOB1A, B4GALT6, AK6, ORC2, TCAF2, FBXL17, TNFRSF13C, TTYH2, DTX1, PPA2, NT5C3A, TMEM245, KRABD3, HAAO, UBTD1, UTP6, ZEB2, NDC80, DNAH14, ITM2C, VMA22, NCAPG, HAP1, RHOT1, CCDC106, BLOC1S6, GADD45G, ACOT13, SET, EHD3, ZNF568, CD3E, TCF4, TMED2, LRP8, TTLL8, ABTB2, CAPRIN1, DAAM1, SPATS2, ANKRD28, N4BP2, ARL8B, TASOR2, FOXRED2, ABLIM2, MESP1, CNTRL, ZC3H12A, STYXL1, PRRC2C, DENND1B, TRIM2, RNF2, SLC25A32, TIGD7, ST3GAL1, MFSD2A, ATP4B, PTP4A1, ZNF227, BSG, ZNF644, SGCE, PCBP4, CD96, AGTPBP1, IFT74, TTLL1, TBC1D8, TRIO, CD180, ESCO1, LGALS1, CARNMT1, NCK2, HSPG2, GPRASP2, DCUN1D1, FCRL3, IL18RAP, FAR1, ATRX, SPRING1, DERL3, PLPP2, HPS3, LRRK2, FEM1C, GBGT1, ARHGEF10L, ABCB10, ATAD2, HDAC11, UPF3A, GCHFR, RNASEH2B, NPM3, KCNN4, CD300A, SLC4A5, AOPEP, ZNF311, MAK16, PCNX4, SLFN12L, HM13, GNLY, ADGRG1, TH, NSUN6, DGKZ, ANGPTL4, ARL1, SPR, TOMM5, MFAP2, FMO5, PHACTR4, ECHDC1, IL21R, PCGF5, KIF3B, SMARCAD1, ST7L, MACF1, NUF2, NAPEPLD, GALNT7, TFAM, SCN3A, MMP28, TBCE, CCNE1, WDSUB1, CD200R1L, GPR18, SPIB, OSBPL10, ZHX1, ADAM9, NEBL, RABGGTB, IRAK4, PRMT3, TRAF3IP2, FAM174C, CCP110, GTF3C1, ATOSA, CEP83, TP73, ARHGAP22, DRAM2, SOS1, PIP4K2B, ACOT7, GPX7, DDX18, PRC1, ZNF469, MT-ATP8, RFX2, ARHGAP11A, MDK, CSNK1G3, CHST1, ACOXL, SLC68A1, TMEM170A, HECTD1, PUS7, TRUB1, ARHGAP10, SUCO, FKBP1B, ZBED5, VSIG2, LARP7, TNFSF14, ALAS2, MSL2, RARB, MAP3K1, SGPP2, ARF5, BMI1, PLCD1, VPS13C, ETFBKMT, MTPN, POMC, ZNF706, SMIM3, BRCA1, ENHO, ACACB, RYBP, CALR3, RCN3, VMA21, CAB39L, RHBDF2, CIDEA, MTARC1, GATAD2B, WDR87, BAZ1A, MAPK1, ZNF518A, CXCR3, RCOR2, TGDS, BAIAP3, TMEM204, HYPK, LRCH3, ORC5, WEE1, ADGRE5, TPGS1, MTFR1, AURKB, GIMAP1, CUL4B, IER2, ABCE1, CD209, GINM1, MFSD6L, MAP7D3, NUSAP1, ANO9, CXCR6, IFT46, DNAJC28, MS4A8, ETFA, KCNK5, NMNAT3, WSCD1, FKBP11, FAM111B, ICOSLG, SFT2D1, CCHCR1, GZMM, FXYD5, FASTKD1, CYFIP1, SLC25A23, CCAR1, RASAL1, KYNU, CHST3, CCNE2, SMG1, MCUR1, ZNF674, IKZF1, PRNP, INSYN1, COMTD1, FDXACB1, AFAP1L1, SLC18B1, KIF12, SPIN1, TAF4B, NRG1, LBH, KCNG3, BBLN, SH2D2A, EVA1C, CST3, SUZ12, SNRPG, TMEM198, CFP, S100B, SMIM5, AKAP7, ZNF177, TNFRSF4, FBXO11, CDH24, ZNF436, ALAS1, CAPG, PIANP, IGLL1, PPP1R21, MAP7D1, ACTR2, ANPEP, FAM170B, ZRANB2, TTC27, PRSS53, CDKL4, TGIF1, PRR5, AKR1E2, PSAT1, ADAR, YTHDC2, TMEM140, ELOVL6, PDK2, HJURP, HSF2, TBC1D23, GPR55, SINHCAF, LDLRAP1, RNF19A, CHIC1, IFRD2, KTN1, JAM3, KIF15, SLC2A6, TMIGD3, SAPCD2, RNPC3, CLTB, PPP2R1B, MX2, ASB2, WASHC4, CYB5R1, GNAZ, CD1B, PRF1, CLCN1, ZNF354A, TSC22D1, BROX, DOK3, BTBD8, SLC19A1, ZNF507, ATM, NPDC1, SLC22A17, ZNF473, DTL, LCLAT1, IKBKE, PCNP, MTSS1, TNFSF12, CAPN10, CST7, CHI3L1, SLC30A5, EBF1, TOM1L1, CMTM8, TLR9, TCN1, SAMTOR, SSR2, AGTRAP, GRB14, MFHAS1, S1PR3, ADD3, P4HA1, IFT27, QRSL1, RIC1, SEMA4B, TRMT9B, EEF1AKMT3, HCST, LPGAT1, ZNF106, HSDL2, UGP2, TNFRSF21, HSPA4, TPD52, CCNG1, ZBTB11, CTNS, PRKCSH, CD1A, RIF1, SH3RF3, EIF2S3, TPM2, PLP2, RPA1, TMEM70, FLT1, RENBP, LRFN1, CSTB, S100A8, CPPED1, TLR10, HSPA1A, IARS1, CDC42EP3, EHHADH, EPHX4, RMND5A, TAF1A, KBTBD2, RRAS2, PIK3R5, DIS3L2, NINJ1, CHD7, ZBTB32, CBX3, KDSR, SFXN1, PCSK4, TUBB6, MYH7B, ZBTB10, SLC6A6, JMJD4, CAMKK2, NUGGC, ADGRF1, SERTAD1, QSOX1, ABCC4, ZNF800, COL5A1, SLC35E2B, POLN, AASDHPPT, ERBB2, TMEM168, MIER2, SMIM14, POFUT1, AP2S1, GAS6, DLAT, MRPS14, NUP43, OAF, ZEB1, SGO2, COA7, CCDC47, ECHDC3, JAML, DCTD, ZDHHC14, STAB1, DST, LGALS3, GSS, SLC17A9, FLVCR1, RGCC, KLF1, SFXN5, GNA15, NEK1, PABIR2, CETN3, USP1, PDLIM2, SETDB2, PRPS2, LHPP, C2CD2, ICAM3, TNFRSF1A, GLIS2, TGFB1I1, FBP1, DPP4, MACIR, C1GALT1, GIPR, H4C4, PTPRJ, HSDL1, ZC3H11A, CHD9, KCNT1, BOK, UCP2, SCML1, C2CD5, ATP2C1, PHF3, ABCA3, GPD1L, TESC, TPP2, KLHL22, CTRB1, DAPK2, S100A11, TUBGCP5, PRKAR1B, SLC66A3, CUL5, ADAMTS2, LRRC28, ZNF836, EGR3, RFWD3, SEC14L2, TGFBR3, UBC, MS4A1, LSMEM1, PLEC, ANGEL2, STK32C, RBPMS2, AHI1, FOXJ3, CERK, RILPL1, FCRLA, RDH11, USP45, PPP1CB, NUCB1, MYL3, FEM1A, SAMD13, TAF1C, GEN1, SYT7, POLR2I, LCAT, NFKBIB, HLTF, CPNE7, MINDY1, PER1, KCNK10, ZNF583, LMNA, TMEM71, AASDH, MCM10, PAPOLA, LTB4R, DIP2A, LILRA6, RCOR3, ZNF43, NOTCH2, LILRA5, NIN, VPS54, RNF168, FTSJ1, TMEM50B, ITGA5, OXER1, PLEKHA2, SH2D1A, INTS6, IL15, TNIP1, PXK, CACNA1H, TBX2, PLEKHD1, TTC14, GRAMD1B, PBRM1, FAM184A, THSD1, ELN, RAD18, ACTR6, ZNF570, SLC12A2, ZCCHC24, CHD1, CCNB1IP1, FCER1G, ASB6, COL18A1, SRPK3, MYO1C, DYNLRB1, NCR3, SNX4, RDH13, RANBP9, KIF5B, TAB1, HIVEP3, HDHD5, ABHD14B, REPS1, LDLR, ERCC6L2, TRAK1, ECT2, MTA3, CYBB, GSN, SEL1L3, CEP85, AMIGO2, RAD51C, PKM, SMC1A, RBBP5, CREB3, SLA, FBXO44, TMEM160, DTX4, TP53, ELL3, SNX18, OGT, OVOL3, CAMK2D, CACNA1S, ZNF10, RHOU, TMC4, CHRND, PYGM, FBXO5, DLEC1, ABHD8, SHISA8, RESF1, KIF4A, FOXS1, SEC23IP, STAG2, TRMT61B, TRIM59, MTCH2, FADD, ATG2A, ERO1B, MYL9, CORO1B, PACSIN1, EPHX1, MTHFD2, CEP170, ALDH4A1, EXOC5, HSPD1, PKN3, TBL1XR1, MYO1F, AIF1L, ABHD14A, TMEM120A, ATP6V0A2, EXT1, IQCC, ABTB1, UBASH3A, CTNNBIP1, CFL2, FAM76A, RNPEPL1, MGA, COL20A1, MT-ND5, UHRF1, CTSW, UBA6, ICOS, APOM, CD4, EPAS1, KNL1, CYTH2, LTBR, PLK3, AEBP1, SUGP2, ELAPOR1, DLG5, FAM107B, GOT1L1, TENT5C, CEP135, TRPM7, CYP2U1, ADRA2A, NUCB2, OLA1, SLC14A1, ITPK1, TMSB10, SKA2, ARSG, SLC39A10, ZNF420, UQCRC2, XPNPEP3, STX10, SPDL1, TEC, PEBP1, B3GALNT2, ZC3HAV1, IL20RB, ITPR1, GCH1, TNFSF13, P2RX5, UBA2, S100A4, DHRS12, HSPA6, ZBP1, KHDRBS1, UHRF2, PHLDB1, CCDC88B, ARID5A, SLC15A3, DNAH17, GART, IMPA2, NAGA, BACE2, SNRPD2, NMD3, IFI27L2, SYTL3, FABP2, ARL6IP1, PRKCZ, CD22, CDKN2C, SLC9A7, VKORC1, MVB12B, NMI, RGS3, PPP1R15A, MT-ND2, ARHGAP31, SYK, LPCAT3, DOK2, PDGFD, CD2AP, DNA2, CCL5, PROX1, ESS2, RPL19, MAGED2, SNX2, PRAM1, PNO1, TTK, IRF7, EMILIN2, SLAMF1, ME3, HOMER2, LTN1, SERPINE1, PHLDA1, CCNA2, GAS2L1, GALP, PRR7, S100PBP, ISCA2, LY75, DUSP18, PDP1, TCFL5, BLTP3A, CD70, DPEP3, ADAM8, RASSF2, PLEKHF2, XRCC2, NDUFAF8, ZNF326, PRAG1, PMM1, RANBP6, LMO2, FAM184B, RBMX2, PPP2R2C, FAM180B, BHLHE41, TMED3, TYROBP, CDCA7, JAG1, ISG20, FLOT2, U2SURP, CKAP4, HRAS, BAG2, ARHGEF40, SMPD2, TDRD9, ROCK1, OSBPL3, PPP2CB, MTX1, ZFYVE16, ARHGEF12, CEP170B, UQCR10, GMCL1, FGD1, SMAGP, DUS4L, ODF2L, KLHL14, GAR1, CFAP97, TOE1, RAMP2, ARMC8, APOL3, TRIB2, PPP1R18, RAD50, PKN2, PLXNA2, MVP, CRACR2B, DYNLT3, TASOR, FCRLB, BLTP3B, MTSS2, TP53I3, ORMDL1, AOAH, DBNDD1, CCL3, MREG, BUB1B, SASS6, GCC2, RAB17, LMF1, LTF, RAD9B, INPP4A, KLF8, DMAP1, LPIN3, PPP2R3C, DHFR, ETFRF1, SYNGAP1, TOGARAM2, SLC30A9, FANCM, S100A12, PAICS, SNX6, FHL2, NTNG2, CEP76, HLX, YTHDF3, CRACR2A, HDGFL3, ART3, ITSN2, GALNT12, SELENOF, STYX, POU6F2, ALCAM, THAP7, CITED4, ZNF24, PDGFB, PPP2R5B, NNT, ADORA2B, ITGAL, GIPC3, PIH1D1, NAA50, PDE1B, TMEM126B, LMF2, DMTF1, SRPRA, SHANK3, ZNRF1, GUF1, SELPLG, SLA2, AKNA, TOP2A, ACTA2, B3GNT7, MAP3K6, RHNO1, TSPAN32, TMEM123, PRDX3, CC2D2B, SHB, FES, BRD4, CDH5, NEMP1, RTF1, MROH6, TRAF1, ODAD1, ARMH1, MFAP3, PLD3, ZNF318, ABCA1, MSC, XPOT, GAS7, DPEP2, ANKRD17, DIAPH3, FAIM2, FAM229A, IRAG2, SYT8, RPRD1A, NOL12, DCAF17, PTH1R, XPO1, COQ2, USP35, SP3, ZNF551, CIBAR1, TMEM167B, CLSPN, LIMK2, ATP23, EMP3, AZIN1, BOLA2B, CAPN7, EIF3A, PUM2, MTMR9, GSTP1, MANF, NOX1, RPS6KA6, HDAC9, SELENON, NEK11, SLC25A40, SUV39H2, DBNDD2, ZAP70, TTC9C, POU2AF3, SERF2, IQGAP3, CR2, DAPL1, WDR36, SLC12A4, CTLA4, KBTBD8, H2AJ, TIPRL, SDK1, IL16, SEPTIN7, ZYG11B, GGT7, CNDP2, RFX7, CHDH, F2, CCDC184, TMEM88, CLN5, DNAJB2, CTSO, NCOA7, ITGB7, UBE2E2, ELP3, TMEM67, PCTP, PROKR1, KIF18B, RRAD, RALGDS, HAO1, ITPR3, WDR3, ULK2, PPM1E, RBM43, CYSLTR1, PLK2, CTSD, CYP2R1, EOMES, CD63, BANK1, ARHGAP1, SMG8, FLT3LG, P3H2, BLOC1S4, JPT2, FAU, STAP1, BRCA2, NCOR2, CRYBB1, TMEM161B, POLL, NDRG2, TSPAN1, MARCHF7, RAB37, SLC19A2, LGALSL, OMA1, EIF4EBP2, STX7, SMN2, ABL2, LYPD8, CRACDL, SLC25A43, SLFN11, LRPAP1, SYNGR1, ZNF606, RPAP3, ZNF775, TK2, GPR180, CLHC1, PLEKHA6, BLTP1, ACOT8, MED12L, DIRAS2, DUSP3, IL4R, DPP8, EPB41L1, SUCLG2, VSTM2L, KDM1B, UBLCP1, MCTS1, RAD23B, CCDC62, LGALS9, HS1BP3, SLC35D4, NMNAT2, PYROXD2, GNG2, SIRPA, JMJD7, FAM167B, COG3, KHK, CENPM, ZFPM1, ZNF605, R3HDM4, VPS35, RCHY1, AGPAT5, ARFGEF1, KIF13A, SLC35F2, ZNF219, LIMD1, LRRC8B, WDR75, ASS1, NUPR1, CCS, FHL3, EFCAB6, PHACTR1, CD1D, SCML4, PHTF1, SSB, KIRREL3, RPH3AL, SKI, OXCT1, ZNF557, CDCA8, CCDC82, ABHD11, CLEC16A, CRIP1, KPNA4, CHCHD6, PLCG2, EID1, PAK2, KCNH2, PIK3C2B, HEXIM1, ERAP2, ZBTB1, YWHAZ, MFGE8, ENTPD2, RORA, ZNF672, ZNF664, LRRC17, PALM, COL11A2, ZNHIT6, CORO7, STIM2, TARP, TRERF1, SMC6, SEMA4A, CD69, G2E3, MRPS18A, PPIP5K2, ZNRD2, ABHD15, PRPF39, PKNOX2, ABCG1, PEG10, FARP2, NFATC3, SERTAD3, MRPS35, SLC3A2, CDC50A, GRSF1, FAM53B, TMPO, SGMS1, ZRSR2, OSBPL9, PUS10, HAUS3, CD79B, BATF3, CPLANE1, ELP1, CYRIB, FLVCR2, CKAP2, EHD1, LRRCC1, TIA1, FCHSD2, NCBP2AS2, PA2G4, ARHGAP9, UBE2L6, INF2, RHOD, PEX11G, COBLL1, FBXL15, TRIM23, NUTF2, CAPZA2, MAFF, HVCN1, SHISA4, MRS2, JRKL, CDC14B, TPMT, XRCC6, NFYB, FBXO34, FARP1, CD99, GBP4, YPEL4, MFN1, KIF20A, BLNK, MAPKAPK3, TMEM87B, DOCK11, MNS1, CD2, RPL22L1, LGALS12, SHOC2, LYRM9, CD55, RWDD2B, DBF4, SLC37A4, TUBB3, TSPOAP1, ANLN, TSPAN5, MAN1C1, ABCC8, MGME1, GTPBP2, PRODH, SCN4A, SLIT3, BRAP, MSH2, BFSP2, FNBP4, COPZ2, CISH, TUBA1A, SCYL2, DZIP3, LRRN2, MOB2, SMARCD3, ITGAX, TLE2, PDGFRA, LARP1B, MED17, CCNT2, SLC7A10, ADNP2, CRIP2, ZBTB18, MACROH2A2, SSH1, POGLUT1, HPS5, MYBPH, SEC24B, UFL1, TMEM86B, GLMN, XKRX, ABCA9, CPA5, CD44, HELLS, PVRIG, HPSE, APEX1, LUC7L3, PFKFB3, ATRNL1, RBBP8, TCTN1, PMF1, EEF2K, JMJD1C, RGS16, NOL9, FRS2, TMBIM1, TNFRSF18, SLC41A3, PTPRE, UGCG, PTCH1, DCLRE1A, KIAA0040, BRD10, ITGA3, TUT4, NBEA, SLC2A4RG, RETN, TNNI3, MAP1LC3A, TCP11L2, NR2F6, KRR1, IL17RC, SPINT2, UROS, XYLT2, E2F2, PALM3, LIMS2, LILRB3, S100A10, CDC27, TMEM192, USE1, CPZ, DOK4, NAE1, DIPK2A, LCORL, ARMC5, RRBP1, MT-ND4L, USP6NL, SRPK1, GABPB1, GARIN4, LRIF1, ZNF317, RUNX1T1, SLC25A15, PXDC1, GPSM2, PTPRK, EXOC1, ZNF654, DYRK4, PDE9A, RALGAPA1, INSL3, ZFHX2, AMDHD2, SLC7A1, SHISA5, FAAH, DIS3, ARL2BP, ERCC4, KIFC1, ARRDC4, PCOLCE, SYN2, RAD21, ZPBP2, LBR, MDN1, SH2B3, SDF2L1, HSPB1, CDH23, DLL3, PTP4A2, LAG3, ZNF75A, PIK3CA, CHRNE, CCNP, FANCD2, XBP1, HELQ, SMIM29, GUK1, CGREF1, CELF1, USP33, NRG2, ABHD17B, ADAT1, HNRNPK, EEF1A2, DNMT3B, CCDC18, MAST2, RNF14, CDK19, NEK2, EPS15, CCDC57, PTER, GPR132, AEBP2, ZNF148, BRMS1L, BCR, CTDSPL2, NAT1, FAM43A, CD7, CEP70, LOC102723407, JUND, TFRC, PIGW, KCNN1, MAD2L2, CERS4, KIF11, METRNL, MT-CO1, IFI27, PRKCG, KIF20B, OSBPL5, TRAPPC8, SAMD9, RASGRP3, MPHOSPH9, TMEM167A, PFDN4, VHL, KLF16, SCD5, CCDC188, ECM1, CCL4, FBXW5, PDE2A, SFXN3, STK26, DLG3, KLF11, PTPN7, IQSEC1, CRK, CAMK4, ABLIM1, RHBDD2, BCL2L2, POLD2, FLNB, FFAR3, AQP3, CLCN4, VWA2, BTK, PRG3, LCK, CCR7, TEX9, CD79A, PIBF1, PRKAR2A, SPDEF, IFT81, FZD5, EDN1, LYN, RRM2, PDE8B, ALPK2, HNRNPR, CD6, FOXO6, MANBA, ZBTB2, ZNF608, UBALD2, CD8B, TUBB2B, SLC43A2, ACVR2B, LIN54, ECSCR, TP53RK, COPS2, ADSS2, GNPTG, CLBA1, NADK, SHF, ZNF268, NEURL2, RALGPS2, RFESD, XPO5, LSR, CBLC, BCL11A, USP34, CRTC3, TGFBR1, FADS1, TNFRSF25, PARM1, ACCS, GPR183, ZNF37A, RPL32, PRIM1, SNAP23, PPP1R1B, FCRL1, STRBP, CCNJ, PDE4B, OSGIN1, YIPF5, ABCC1, PPM1H, NDUFA3, GZMH, PRKAB2, ERCC6L, RAB11FIP4, ZNF367, HCN2, KCNMB3, GZMB, LEMD3, TNS3, IMPACT, ADAM19, WHRN, MX1, TAF2, PMS1, CLDN3, KRABD2, BCLAF3, TJP3, DHX29, ADAM11, CDC25B, DNAJC16, CLYBL, MTR, MAN1A1, ZMYM1, THAP12, LIN7A
Column: Data_Sheet_1.XLSX-Table_S4-Symbol

Paper: PMC12001038
